Paper: PMC9726704 (part 1 of 2)
Source: Rummagene, which extracts columns of genes from supplementary tables. Genes are given as human symbols even where the study used another organism, and not in the table's order.

Column: 41467_2022_35020_MOESM8_ESM.xlsx-Sheet1-name
Caption: Second, single-cell ATAC-Seq (scATAC-Seq) supports sequential chromatin accessibility changes between LY**6**  Supplementary Data 6
Genes (563): ABCA10, ABCB4, ABI3, ACP2, ACTMAP, ADA, ADAMDEC1, ADAMTS5, ADGRA2, ADH1C, ADHFE1, ADRA1D, AHNAK2, AKAP4, ALOX5, ALX1, ANXA5, AP4B1, APOBEC3A_B, APOBEC3C, AQP1, AQP3, AQP7, ARFGAP1, ARHGDIB, ARHGEF40, ARL11, ARMCX2, ARRDC1, ASB8, ASB9, ASGR2, ATF6B, ATG9B, ATP6AP1, ATP6V1F, ATR, AWAT1, B3GNT3, B3GNT4, B3GNT5, BACE1, BAIAP2, BAIAP2L2, BATF2, BCAR1, BCL2A1, BGLAP, BIRC2, BPI, BSPRY, BTD, BUB1B-PAK6, C10orf95, C17orf107, C19orf33, C1orf162, C1orf198, C1orf54, C1orf74, C6orf132, C8B, CACFD1, CACNG8, CAPN10, CAPN3, CASP1, CASP10, CASP8, CCDC85B, CCDC88B, CCL26, CCL3, CCN5, CCT5, CD300LB, CD300LF, CD37, CD53, CD69, CD84, CDC37, CDH10, CDK2, CDRT4, CEP295NL, CERS3, CFAP96, CGB3, CHGA, CHP2, CHRNB2, CIMAP1B, CIMIP2A, CLDN1, CLDN7, CLEC12B, CLEC4A, CMTM7, CNMD, COL1A2, COL3A1, COL4A1, COL5A2, COL6A1, COL6A2, COPA, CORO1A, CPA1, CRIP3, CRYGN, CSTB, CSTL1, CXCL6, CXCR2, CXorf65, CYB561A3, CYBC1, CYP2W1, CYP4F12, CYSLTR2, CYSRT1, CYTH3, DCANP1, DCLRE1B, DCPS, DDB1, DDC, DECR2, DMKN, DPEP2, DPYSL2, DRC10, DSG3, DSTYK, DUSP22, ECSCR, EDNRB, EFCAB9, EIF2B1, EIF3G, EIF6, ELANE, ELMO3, ELMOD2, EREG, ETFRF1, ETS1, ETS2, EVI2B, EVPL, F13B, F2, F8, FADS3, FAM170B, FAM24B, FAM25A, FAM25G, FARP2, FBXO7, FCER1G, FFAR1, FHIP2A, FHL1, FIBP, FKBPL, FLI1, FMN1, FN3K, FNDC11, FPR1, FPR3, FRZB, FSD1L, FTCDNL1, FUNDC2, FUZ, GAB3, GABBR1, GALNT4, GAS2L3, GATA2, GCNT7, GDF6, GDPD2, GGT5, GIMAP1-GIMAP5, GJC3, GLA, GLI1, GNGT2, GOLGA7B, GPAT3, GPR107, GPR137B, GPR174, GPR183, GPRC5D, GPS2, GREM1, GRINA, GSTA5, GYPC, H3C11, HAP1, HAS2, HAUS5, HBB, HCST, HEY2, HIGD1B, HLA-DPA1, HLA-DQA1, HLA-DRB1, HLA-DRB5, HLX, HMBS, HMG20B, HMOX2, HOXA6, HOXB4, HRCT1, HRK, HSPA1A, HSPA1L, HSPB2, HTR2B, HTRA1, ICAM2, IDI1, IFITM10, IGFL1, IGFL3, IGSF9, IL11RA, IL17B, IL1RN, IL21R, IL36G, IL38, ILKAP, INSYN2B, IRAG2, IRF4, IRF6, ISM2, ITPKC, ITPRID1, JMJD6, JMJD7, JPT2, JUP, KCNJ2, KCNK7, KGD4, KIAA2012, KIT, KLHDC4, KLHDC7B, KLHL6, KLK10, KLK6, KLK7, KLK8, KLK9, KRT1, KRT16, KRT17, KRT31, KRT5, KRT6C, KRT72, KRT9, L1TD1, LAMB3, LCP1, LCP2, LGALS1, LILRA4, LILRA5, LILRA6, LIMD2, LIMS2, LONRF2, LRRC8C, LRRC8E, LRRN3, LSM2, LST1, LTA, LTB, LUM, LY6D, LYL1, LYPD5, LYSMD3, LYZ, MAJIN, MALSU1, MBD3L5, MC1R, MEDAG, MEF2C, MEOX2, MFSD12, MLH3, MMP14, MMP7, MPPED2, MRM3, MRPS31, MRRF, MT1M, MTSS2, MUC13, NDRG1, NEURL4, NFATC4, NFKBIE, NFS1, NHLH1, NIPSNAP3B, NKG7, NKPD1, NLRP3, NLRX1, NNMT, NOS3, NOX1, NPTX2, NRAS, NRROS, NSF, NTMT2, NUP50, NXNL1, OCIAD2, OPTN, OR6C74, OSM, OVOL1, P2RY10, PAK6, PALM, PAOX, PAQR6, PCDH10, PCDH18, PCDHAC1, PCDHAC2, PDCD1, PDE10A, PDE6C, PDE6H, PDGFRB, PDK4, PDLIM3, PDXP, PECAM1, PEG3, PGAM5, PGLS, PGLYRP4, PGP, PHF24, PHLDA2, PHOSPHO1, PICK1, PILRA, PIM2, PITX1, PKN3, PKP1, PLP2, PLTP, PLVAP, PLXNC1, PMP22, POLD2, POLR1H, POLR2B, POLR2C, POLR2F, POU2F3, POU3F3, PPCDC, PPIF, PPP1R11, PPP1R37, PPP2R1B, PPT2, PRELID3A, PRELP, PRRX1, PSG11, PSG5, PTK6, PTPRC, QPRT, RAB23, RAB6B, RABGGTA, RAC2, RASSF2, RBM28, RBM43, RDH8, REEP4, RGR, RGS1, RGS13, RGS16, RGS4, RHCG, RHOD, RHOG, RILPL2, RNASE8, RNF121, RNF126, RNF166, RNF208, RNF224, ROMO1, RPL13, RPS6KB2, RTP5, S100A1, S100A12, S100A14, S100A16, S1PR1, SACK1C, SACK1G, SAMSN1, SASH3, SCG5, SCPEP1, SELENOW, SERPINB11, SERPINB2, SERPINB3, SERPINB5, SERPINB7, SGF29, SIGLEC12, SIGLEC6, SIGLEC7, SIGLEC9, SIT1, SLA, SLC16A8, SLC17A2, SLC34A3, SLC35G3, SLC39A14, SLC39A2, SLC51B, SLC5A10, SLC6A17, SLC6A8, SLIRP, SLITRK2, SMARCB1, SNAPC4, SNCG, SOX1, SOX10, SPACA4, SPATA22, SPATA31D4, SPATA32, SPEM2, SPIB, SPIN2B, SPINK9, SPMIP7, SPN, SPRR2D, SPRR2E, SRGN, SRMS, ST6GALNAC4, ST8SIA4, STPG3, SULT2B1, TAMALIN, TANK, TBC1D7, TBC1D7-LOC100130357, TEKTIP1, TGM7, TIMCC, TIMP2, TINCR, TIPE2, TKFC, TLCD5, TM4SF19, TMEM119, TMEM187, TMEM207, TMEM238L, TMEM239, TMEM71, TNF, TNFAIP6, TNFRSF13C, TNFSF14, TPCN2, TPD52L2, TPM2, TRAF3IP3, TRAPPC4, TRIM77, TRPM1, TSPAN32, TSPO2, TSPOAP1, TTC22, TTC3, TTC9B, TVP23A, TVP23C, TVP23C-CDRT4, TWIST1, TXNDC2, TYR, TYROBP, TYRP1, UAP1L1, UBD, UBE2Q1, UFSP2, UGT2B11, VAX2, WARS1, WDFY1, WFDC5, XPO7, YTHDF1, ZDHHC19, ZFHX3, ZIC1, ZIC4, ZIM2, ZMAT1, ZNF106, ZNF132, ZNF135, ZNF136, ZNF256, ZNF426, ZNF469, ZNF556, ZNF559, ZNF711, ZNF790, ZNHIT6, ZSCAN1, ZSWIM3, ZW10

Column: 41467_2022_35020_MOESM9_ESM.xlsx-Sheet1-name
Caption: Supplementary Data 7
Genes (542): A2ML1, AADAC, ABCA12, ABCA4, ABHD12, ABI3, ABRAXAS2, ACE2, ACTMAP, ADAM12, ADAM8, ADAMTS18, AFF4, AHCYL2, AKR1B15, AKR1C1, AKR1C2, AKR1C3, ALG12, ALX1, AMN1, ANGPTL5, ANKRD31, ANKRD9, ANXA1, APOBEC3A, APOBEC3A_B, ARGLU1, ARHGAP17, ARHGEF40, ARHGEF7, ATP11B, ATP5MJ, ATP6V0A4, BAIAP2, BAMBI, BANF2, BCR, BECN2, BICRAL, BMP5, BTBD9, C11orf91, C16orf90, C1orf52, C6orf118, C6orf15, CA14, CACNA1C, CACNB3, CAGE1, CALD1, CAMSAP1, CCDC124, CCDC127, CCDC28A, CCDC85B, CCHCR1, CCN4, CCND3, CD226, CDH9, CDK9, CEACAM16, CEACAM19, CEACAM5, CEACAM6, CFLAR, CHAF1B, CHPT1, CHSY3, CIMIP6, CLCA1, CLDN4, CLEC3A, CLIC2, CLN8, CLTB, CNGA1, CNTN6, COL12A1, COL17A1, COMTD1, COX19, CPT2, CRISP2, CRISPLD1, CS, CSNK2A3, CSRNP3, CTSL, CUTA, CX3CL1, CXXC4, CYB5D1, CYLD, CYP27C1, CYP2A13, CYP2J2, CYP2W1, DBNDD1, DCLK2, DCSTAMP, DCT, DDAH1, DDTL, DEDD2, DENND2C, DEPP1, DGKB, DMBT1, DMKN, DNM1, DOT1L, DPP9, DPYS, DRC11L, DSG3, DSG4, DST, DUSP1, DUSP15, DYDC1, DYNLT5, EDNRB, EFS, EHBP1L1, EIF1, ELAVL2, ELOVL5, EMILIN3, ENPP5, ENPP6, ENTREP2, EPS8L1, ERMN, ETS2, ETV1, EVI5L, EXOSC5, FABP5, FAM110B, FAM47B, FBXO3, FBXO48, FFAR2, FGB, FGF5, FIBP, FILIP1L, FNDC11, FOXC1, FOXRED2, FRAT2, FRMD8, FYN, FZD2, FZD7, FZR1, GABRA2, GALNT12, GCLM, GGNBP2, GIPC1, GIPR, GJB7, GJC3, GLI1, GLTP, GMDS, GMPR, GPR15LG, GPR68, GPRC5C, GRIA1, GSG1L, GSTM3, GUCY1A1, HAP1, HDGFL1, HEATR1, HENMT1, HFE, HLA-DPB1, HOXC5, HSD17B2, HSPA1A, HSPA1B, HSPA1L, HSPB1, HSPBP1, HSPH1, IFI27, IFT38, IGF2BP2, IGFBP7, IGSF1, IL17REL, IL22, IL36R, IMPA1, INAFM1, INHBA, INHBE, INSIG2, IRF6, ITPKC, ITPRID2, JMJD7, JMJD7-PLA2G4B, JUNB, JUP, KAT8, KCNJ14, KCNK10, KDM6B, KIAA2012, KIRREL3, KLF3, KLK15, KLK9, KRT16, KRT17, KRT6C, KRTAP11-1, KRTAP25-1, KRTAP5-6, KRTDAP, LAMB3, LCP1, LDHAL6B, LDLR, LENG9, LHB, LHX4, LIMK1, LIX1, LMOD1, LMOD2, LNX2, LONP2, LRRC8A, LRRCC1, LSS, LY6D, LY6E, LYN, LYPD3, LYPD6, MAFF, MANEA, MAPK4, MAPK6, MAT1A, MAX, MBP, MCEMP1, MCPH1, METRNL, MEX3A, MICAL3, MLH3, MNT, MRAP2, MRNIP, MS4A6A, MSH4, MTMR7, MUCL1, MX1, MYO5C, MYOM2, NBPF20, NCAPH, NCCRP1, NCOA4, NDRG1, NDUFA12, NDUFB7, NEBL, NECTIN1, NEDD9, NFATC2, NFATC4, NKPD1, NOM1, NOTCH3, NOVA1, NOX5, NPM2, NR4A1, NRBF2, NRBP2, NRN1, NTSR1, NUDT5, NUP107, NUP50, OAF, ODAD3, ODAD4, OGFRL1, OLFM1, OLFM4, OPTC, OR1M1, OR1S2, OR2D3, OR8U1, P3H4, PAFAH1B1, PALM2AKAP2, PAOX, PARS2, PCDH20, PCDHB1, PCDHB6, PCYOX1L, PDE7B, PDGFA, PEG10, PEG3, PELI1, PEX11G, PGA3, PGGHG, PGLS, PHLDA2, PIP4K2C, PKD1, PKD2L1, PKM, PKN1, PLA2G4B, PLA2G4E, PLA2G4F, PLA2G6, PLAAT4, PLCD3, PLEC, PLEKHG2, PLEKHO2, PLPP4, PLXDC1, PNMA8B, POLG2, POP5, PPM1H, PPP6R1, PRKAR1B, PRKCG, PROX1, PRRX2, PRSS16, PSMG4, PTCH1, PTN, PTRH1, PWWP3B, PZP, RAB20, RAD51, RALGDS, RAMP1, RASSF4, RDH13, RDH8, RETNLB, RFLNB, RGS14, RGS7BP, RHCG, RHOV, RIOK3, RNASE7, RNF39, RPS18, RTKN, RUNX2, S100A12, S100A5, S100A9, SACK1G, SACK1H, SCAND3, SEC14L2, SEC24B, SECTM1, SELL, SEMA4A, SEPHS2, SERPINA9, SERPINB1, SERPINB11, SH3BGRL2, SIAH1, SIPA1, SLC10A6, SLC1A7, SLC20A1, SLC24A3, SLC26A8, SLC2A12, SLC35B2, SLC5A10, SLC67A1, SLC7A3, SLC9A5, SLCO2A1, SLCO4C1, SLITRK2, SLITRK5, SLPI, SMG5, SMPD3, SNRPA, SOX13, SOX4, SPATA31G1, SPC24, SPEM2, SPIC, SREBF1, SRMS, SRP72, SSH1, SSTR1, ST6GALNAC3, STAT5A, STK38, STOML3, STRN4, SULF2, SULT1C3, SULT2B1, SUPT3H, SWT1, SYDE2, SYNGAP1, SYT10, SYT14, SYTL5, TAB1, TACR1, TBCC, TBPL1, TBR1, TBX18, TCF19, TCN1, TDRD6, TDRP, TESPA1, TEX10, TFAP2B, TM4SF19, TMC8, TMEM106C, TMEM127, TMEM161B, TMEM207, TMEM40, TNFRSF6B, TNP1, TNPO1, TOLLIP, TOM1, TPM1, TPM4, TPTEP2-CSNK1E, TRAF3IP3, TRAPPC11, TROAP, TRPV3, TRUB2, TSPAN18, TSPAN8, TSPO2, TSTD1, TTC16, TTLL7, TULP2, UBAC1, UBD, UBE2I, UCKL1, UCP2, UGCG, UNC5CL, USF2, USP2, UTRN, UTS2B, VAT1L, VCAN, VPS16, VSTM5, WDFY2, WDR27, WDR53, WFDC5, XKR3, YWHAG, ZC3HAV1, ZCWPW1, ZDHHC12, ZFAND2B, ZFAND3, ZFP36, ZFR2, ZFYVE9, ZIM2, ZNF107, ZNF117, ZNF132, ZNF20, ZNF225, ZNF257, ZNF322, ZNF345, ZNF347, ZNF354C, ZNF471, ZNF526, ZNF540, ZNF571, ZNF626, ZNF682, ZNF726, ZNF736, ZNF737, ZNF738, ZNF776, ZNF790, ZNF804B, ZNF879, ZNF90, ZNF92, ZNF93, ZSCAN1, ZSCAN18, ZSWIM4

Column: 41467_2022_35020_MOESM7_ESM.xlsx-Sheet1-name
Caption: the ArchR algorithm to define cluster relationships (Fig. 2d, Supplementary Fig. 3a–d, Supplementary Data **5**)  Supplementary Data 5
Genes (1908): A4GALT, AACS, AADACL4, ABCA12, ABCA9, ABHD1, ABI3, ABR, ACAD11, ACCSL, ACOT7, ACP2, ACRBP, ACSL5, ACSM2A, ACTMAP, ACTRT2, ACVRL1, ADA, ADAM12, ADAM33, ADAM8, ADAMDEC1, ADAMTS10, ADAMTS12, ADAMTS2, ADAMTS5, ADAMTSL5, ADAP2, ADGRA2, ADGRE1, ADGRE2, ADGRE3, ADGRE5, ADGRF4, ADGRF5, ADGRG3, ADH1A, ADORA2A, ADORA3, ADPGK, ADPRH, ADRA1D, ADSL, AFAP1, AGK, AGO4, AGRP, AGXT2, AHRR, AICDA, AIF1, AIF1L, AIM2, AIP, AK2, AKAP11, AKAP12, AKAP19, AKNA, AKR7A2, ALDH1B1, ALDOB, ALG6, ALKBH3, ALOX5, ALS2CL, ALX1, ALX4, AMBP, AMMECR1L, AMZ1, ANAPC11, ANGPT2, ANGPTL1, ANGPTL6, ANGPTL7, ANKRD44, ANKRD60, ANKRD65, ANKRD66, ANPEP, ANTXR1, ANTXR2, ANXA2R, AOC3, AOX1, AP1S3, APBA2, APBB1IP, APLF, APOBEC1, APOBEC3A, APOBEC3A_B, APOBEC3B, APOBEC3G, APOBEC3H, APOC2, APOC4, APOD, APOH, APOL3, APOL5, APOL6, APPBP2, AQP1, AQP12A, ARFGAP1, ARHGAP15, ARHGAP44, ARHGDIB, ARHGEF17, ARHGEF6, ARMCX4, ARRB1, ARRDC2, ARSF, AS3MT, ASAP2, ASB11, ASB13, ASB9, ASGR2, ASPA, ATF4, ATG16L1, ATIC, ATOH8, ATP1A3, ATP4A, ATP6V1G3, AUNIP, AURKAIP1, B3GALNT1, B3GALT2, B3GLCT, B3GNT3, BACE2, BAG2, BANP, BATF, BATF3, BBS4, BBS5, BCAN, BCAT1, BCL2A1, BDKRB1, BEST1, BHMT, BICC1, BID, BIN1, BIRC7, BLACAT1, BLID, BMAL2, BMP8B, BNIP1, BOD1L1, BOD1L2, BPHL, BPI, BPIFB1, BRICD5, BRINP3, BRSK1, BSPRY, BST2, BTD, BTNL8, C10orf62, C10orf90, C10orf95, C11orf42, C11orf96, C12orf76, C14orf180, C16orf54, C16orf82, C19orf44, C19orf81, C19orf84, C1QA, C1QTNF5, C1QTNF7, C1QTNF8, C1R, C1orf116, C1orf162, C1orf167, C1orf198, C1orf50, C1orf74, C20orf141, C22orf42, C2CD4B, C3AR1, C3orf62, C3orf80, C4BPB, C5AR1, C5AR2, C5orf46, C6orf132, C8G, C9, CA9, CABP2, CACNG6, CACNG8, CALCOCO2, CALHM2, CALHM3, CALHM5, CAMKV, CAMP, CAPN3, CAPZA3, CAPZB, CARD8, CASC3, CASP10, CASP8, CASR, CASS4, CATIP, CATSPER4, CBX7, CC2D1A, CCDC120, CCDC13, CCDC141, CCDC160, CCDC180, CCDC24, CCDC27, CCDC40, CCDC69, CCDC74B, CCDC77, CCDC85B, CCDC88C, CCDC89, CCIN, CCL18, CCL23, CCL25, CCL26, CCL3, CCL3L1, CCL3L3, CCL4L1, CCL4L2, CCL5, CCL8, CCN2, CCN5, CCR2, CCR4, CCR5, CCR8, CCRL2, CD1A, CD1C, CD1D, CD2, CD200R1L, CD207, CD22, CD226, CD244, CD247, CD27, CD274, CD28, CD300A, CD300C, CD300E, CD300LB, CD3D, CD3G, CD4, CD40LG, CD48, CD53, CD58, CD69, CD74, CD79A, CD80, CD83, CD84, CD86, CD8B, CD96, CDA, CDC14B, CDC37, CDC42EP1, CDC42EP2, CDC42SE2, CDH11, CDH17, CDH19, CDH5, CDK15, CDK17, CDK2AP1, CDK5R2, CDK5RAP1, CDK8, CDPF1, CDX1, CEACAM16, CEACAM19, CEACAM21, CEACAM3, CEACAM5, CELA3A, CENPM, CEP104, CEP112, CEP295NL, CERKL, CFAP161, CFAP410, CFAP45, CFAP97D1, CFHR5, CFLAR, CFP, CGAS, CGB8, CGREF1, CHAD, CHAT, CHD5, CHI3L1, CHIA, CHRNA1, CHRNA6, CHST11, CHSY3, CIB3, CIB4, CIITA, CIMAP1B, CIMIP1, CIMIP2C, CINP, CKMT2, CLCN7, CLCNKA, CLDN8, CLEC12A, CLEC12B, CLEC14A, CLEC17A, CLEC1B, CLEC2D, CLEC4D, CLEC4E, CLEC5A, CLEC6A, CLEC7A, CLIC2, CLIC4, CLN3, CLRN2, CLTB, CMKLR1, CMKLR2, CMTM5, CNGA2, CNN2, CNOT6L, CNR2, COG6, COL10A1, COL15A1, COL1A1, COL1A2, COL3A1, COL4A1, COL4A4, COL4A6, COL5A2, COL5A3, COL6A1, COL6A2, COL6A3, COPS8, CORO1A, COX7A1, COXFA4L3, CPA4, CPEB2, CPNE8, CREB3L3, CRHBP, CRIP3, CRISP2, CRISPLD2, CRTAM, CRYAB, CRYBA4, CRYGA, CRYGS, CSDC2, CSF1R, CSF2, CSF2RB, CSF3R, CSK, CSRNP3, CST2, CSTA, CSTB, CT47A7, CTBP2, CTHRC1, CTLA4, CTNNA2, CTRB1, CTSK, CTSS, CTSZ, CTU2, CTXND1, CUBN, CUL4B, CX3CR1, CXCL1, CXCL2, CXCL3, CXCL5, CXCL6, CXCL8, CXCR5, CXCR6, CXorf65, CYB561A3, CYB561D1, CYBA, CYBB, CYBC1, CYBRD1, CYLC2, CYP19A1, CYP1A1, CYP27A1, CYP27B1, CYP27C1, CYP2D6, CYP4A11, CYP4F12, CYP4X1, CYP4Z1, CYSLTR2, CYTH3, CYTH4, CYTIP, CYTL1, DAAM2, DAB2, DAD1, DAO, DARS1, DCAF12L2, DCAF4L2, DCHS1, DDB1, DDR2, DDX17, DDX4, DDX43, DEPDC5, DERL3, DES, DFFB, DGAT2L6, DHDH, DHX8, DIP2C, DIPK1B, DIRAS3, DKK1, DLAT, DLX6, DMAP1, DMBX1, DMKN, DNAJA4, DNAJC5, DNASE1L3, DOCK11, DOCK5, DPP7, DRC4, DSC2, DSG4, DSTYK, DTX3, DUSP22, DUSP3, DYNC1LI2, DYNC2LI1, DYRK4, DYTN, DZIP1, EBF1, EBI3, ECI1, ECSCR, EDA2R, EDN2, EDN3, EDNRB, EEF1B2, EFCAB9, EGF, EGFL7, EGFL8, EGFLAM, EHD1, EID1, EID2B, EIF2AK1, EIF2B3, ELANE, ELP2, EMX2, ENG, ENKD1, ENPP1, ENPP2, ENTPD1, EPB41L3, EPHA10, EPHA3, EPHA5, EPHA8, EPHX1, EPS15, EREG, ERICH2, ERMN, ESAM, ESPN, ETS1, ETS2, EVI2A, EVI2B, EXOC2, F2, F2RL2, F2RL3, FAM110D, FAM167B, FAM170B, FAM171A1, FAM180B, FAM187B, FAM194C, FAM217A, FAM229A, FAM25A, FAM47B, FAM47E-STBD1, FAM78A, FARP2, FASLG, FATE1, FBN1, FBXO7, FCAR, FCER1G, FCER2, FCGBP, FCGR2B, FCHO1, FCRL3, FCRLA, FDCSP, FDX2, FERMT2, FES, FEZ1, FEZF1, FFAR1, FFAR3, FGA, FGD3, FGD5, FGL2, FGR, FHIP2B, FIBIN, FIBP, FIGN, FJX1, FKBP15, FLACC1, FLI1, FLT1, FLT3, FLT4, FMN1, FMN2, FMR1, FMR1NB, FN1, FNBP1, FNDC11, FNDC9, FOLH1, FOSL1, FOXA2, FOXD3, FOXH1, FOXP2, FPR1, FPR2, FPR3, FREM2, FRMPD3, FTHL17, FUT2, FUT3, FUT7, FXYD3, FYB1, FYCO1, FZD9, FZR1, G0S2, GAB2, GAB3, GABPB1, GAL3ST1, GAL3ST4, GALNT13, GALNT4, GAPT, GARIN3, GASK1B, GATA2, GATD1, GBP2, GBP5, GBP7, GBX2, GCNT2, GDF15, GDF3, GDNF, GEMIN7, GFI1, GFPT2, GGT5, GHRH, GIMAP1, GIMAP1-GIMAP5, GIMAP2, GIMAP4, GIMAP5, GIMAP6, GIMAP8, GIMD1, GIPC3, GIPR, GIT2, GK, GLA, GLIPR2, GLMP, GLRA2, GLUD2, GMEB1, GMFB, GNA15, GNB1, GNG11, GNG2, GNPDA1, GNPNAT1, GOLGA6L1, GOLGA6L10, GON7, GORAB, GPAT3, GPATCH3, GPC5, GPHB5, GPR107, GPR119, GPR132, GPR137B, GPR143, GPR148, GPR15, GPR153, GPR17, GPR171, GPR174, GPR179, GPR183, GPR25, GPR33, GPR4, GPR65, GPR68, GPRC5D, GPRIN3, GPX7, GRAMD1A, GRAP2, GREM1, GREM2, GRIFIN, GRIN3A, GRWD1, GSTA5, GSX1, GTF2A1L, GUCA1A, GULP1, GZMA, GZMB, H1-8, H2AC25, H2AC4, H3-5, H3C2, H4C12, H4C2, HABP4, HACD1, HAO1, HAS2, HAVCR1, HAX1, HBEGF, HBS1L, HCK, HCLS1, HCRT, HCRTR1, HDAC4, HDC, HELZ2, HEPN1, HERPUD2, HES2, HES3, HES5, HGF, HHATL, HHEX, HIGD1C, HJV, HKDC1, HLA-B, HLA-DMB, HLA-DPA1, HLA-DQA1, HLA-DQA2, HLA-DRA, HLA-DRB1, HLA-DRB5, HMG20B, HMOX1, HNF4G, HNRNPH2, HOGA1, HOXB2, HOXB3, HOXB4, HOXB5, HOXB6, HOXC10, HOXC11, HOXD1, HOXD10, HOXD8, HOXD9, HPCA, HPDL, HPRT1, HPS4, HRK, HS3ST1, HS3ST3A1, HSF5, HSH2D, HSPB2, HSPB7, HTR1A, HTR2B, HTR2C, HTR6, HTRA3, HVCN1, ICAM1, ICAM2, ICMT, ICOS, IDI2, IDO2, IFI30, IFI35, IFI6, IFIT1B, IFITM1, IFITM5, IFNA14, IFNG, IFNL1, IFT140, IGFBP1, IGFBP4, IGSF6, IKZF1, IKZF3, IL10RA, IL11, IL12RB1, IL13RA1, IL13RA2, IL15RA, IL17A, IL17B, IL17C, IL17RA, IL18BP, IL18RAP, IL1A, IL1B, IL1RN, IL2, IL21R, IL22, IL27, IL2RA, IL2RB, IL2RG, IL3, IL32, IL33, IL36G, IL4I1, IL4R, IL7R, ILKAP, INPP5D, IPO5, IQCF6, IQGAP2, IQGAP3, IRAK2, IRF4, IRF5, IRF9, IRGC, ISLR, ITGAL, ITGAM, ITGAX, ITGBL1, ITIH1, ITK, ITPRID1, IVL, IZUMO1, JAK3, JAKMIP1, JAM3, JAML, JMJD6, KANK2, KANK3, KCNA10, KCNA3, KCNA5, KCNAB2, KCND1, KCNE4, KCNJ16, KCNJ8, KCNK1, KCNK16, KCNK7, KCNN2, KCNN4, KCNV2, KDR, KERA, KIAA1210, KIAA2012, KIF26A, KIR2DL1, KIR2DL4, KIR2DS4, KIR2DS5, KIR3DL2, KIR3DS1, KIT, KLF2, KLHDC4, KLHDC7B, KLHL1, KLHL40, KLHL41, KLHL6, KLK8, KLK9, KLRB1, KLRC4-KLRK1, KLRF1, KRT13, KRT14, KRT15, KRT16, KRT27, KRT36, KRT5, KRT6A, KRT6B, KRT7, KRT71, KRT72, KRT74, KRT75, KRT9, KRTAP12-4, KRTAP16-1, KRTAP17-1, KRTAP2-2, KRTAP2-3, KRTAP24-1, KRTAP29-1, KRTAP4-2, KRTAP9-3, KYNU, LAIR1, LAIR2, LAMA4, LAMC3, LAPTM5, LARGE1, LAT, LAT2, LCE2A, LCE3E, LCK, LCLAT1, LCP2, LCTL, LDAH, LDOC1, LGALS1, LGALS2, LGALS9, LGALS9C, LHB, LHCGR, LHFPL1, LHFPL2, LHFPL3, LIF, LIG1, LILRA1, LILRA2, LILRA4, LILRA5, LILRA6, LILRB1, LILRB2, LILRB3, LILRB4, LILRB5, LIMD2, LIMS1, LIMS2, LIPH, LIPN, LMAN2, LMO3, LONRF2, LONRF3, LOX, LOXHD1, LOXL4, LPAR1, LPCAT1, LRCH3, LRFN5, LRG1, LRIT1, LRRC15, LRRC17, LRRC25, LRRC32, LRRC39, LRRC46, LRRC8C, LRRN3, LRRN4CL, LSP1, LTA, LUM, LURAP1, LVRN, LY6D, LY6K, LY9, LYL1, LYN, LYVE1, LYZ, LYZL1, LZTS1, MACF1, MADD, MAGEA4, MAGEB2, MAGEB4, MAGEE2, MALL, MANBAL, MAP1B, MAP3K19, MAPK13, MAS1L, MASP1, MATK, MB, MBD3L5, MBD4, MBOAT4, MBP, MC1R, MCAT, MCEMP1, MCF2, MDGA2, MED18, MED7, MEF2C, MEFV, MEIOB, MEOX2, MERTK, MFAP4, MFNG, MFSD12, MGAT4A, MINAR1, MINDY4, MITF, MLANA, MLH3, MLKL, MLPH, MMACHC, MMP12, MMP13, MMP21, MMP23B, MMP27, MMP8, MMP9, MOGAT1, MOK, MPEG1, MPLKIP, MPP1, MPP4, MPV17L, MPZL3, MRAP, MRGBP, MRGPRF, MRGPRX3, MRPL10, MRPL17, MRPL20, MRRF, MS4A14, MS4A4A, MS4A6E, MS4A7, MSC, MST1R, MSTN, MT1M, MTF1, MTG2, MTSS2, MTX2, MUC12, MUC22, MVB12A, MX2, MXD3, MXRA5, MYBBP1A, MYBPH, MYBPHL, MYCBP, MYCT1, MYEF2, MYL3, MYL4, MYL7, MYO1G, MYO9B, MYRF, NAALADL1, NANOS2, NAT8, NAV1, NBPF15, NCF2, NCKAP1L, NCMAP, NCR1, NDNF, NDRG1, NDUFA6, NDUFS1, NDUFS5, NEB, NEIL3, NFATC4, NFE2, NHLRC2, NID2, NIPAL3, NKD1, NKG7, NLRP11, NLRP12, NLRP3, NLRP7, NMI, NMUR1, NNMT, NOL4, NOP58, NOS3, NOSTRIN, NPBWR1, NPHP1, NPHP4, NPM2, NPPA, NPRL3, NR0B1, NR1H3, NR2F1, NR2F2, NR5A2, NRCAM, NRK, NRXN1, NSF, NSRP1, NT5C1A, NT5C1B, NT5E, NTMT2, NUDT1, NUP133, NXPE4, NXPH2, NXT2, OAS2, OCSTAMP, ODAM, OLFM1, OMD, OMG, OMP, OOEP, OPN1SW, OPRL1, OR10J1, OR10K1, OR10K2, OR10P1, OR10S1, OR11A1, OR12D2, OR13J1, OR1S1, OR2AG2, OR2AK2, OR2C1, OR2M7, OR2T4, OR4A47, OR4C12, OR4D5, OR4F15, OR4F6, OR51F2, OR52K2, OR56A1, OR5AN1, OR6K2, OR7A10, OR7C1, OSM, OTULINL, OVCA2, OVOL1, OXNAD1, P2RX4, P2RX6, P2RY10, P2RY11, P2RY4, P2RY6, P3H1, PABPC5, PADI1, PADI2, PADI6, PAG1, PALM2AKAP2, PAM, PARD3B, PARVB, PATE4, PAX3, PAX7, PBXIP1, PCDH12, PCDH17, PCDH18, PCDHB1, PCDHB10, PCDHB9, PCED1B, PCTP, PDCD1, PDCD6, PDE10A, PDE2A, PDE3A, PDE4A, PDE6H, PDGFRB, PDLIM1, PDXP, PECAM1, PECR, PEG3, PF4, PGGHG, PGLYRP2, PGP, PHACTR3, PHKG1, PHLDA2, PHLPP1, PHOSPHO1, PHYHIP, PICK1, PIGV, PIK3AP1, PIK3R5, PILRA, PIP4K2A, PIP5K1C, PIWIL1, PKNOX2, PLA1A, PLA2G3, PLA2G4B, PLA2G4C, PLA2R1, PLAC8, PLAC9, PLAT, PLAU, PLEK, PLEKHA4, PLEKHG1, PLEKHM2, PLEKHS1, PLIN5, PLN, PLP1, PLPPR4, PLSCR4, PLTP, PLVAP, PLXNC1, PLXND1, PMFBP1, PNMA3, PNMA8A, PNPT1, POGLUT2, POLR1A, POLR2F, PON1, POPDC2, POPDC3, POTEI, POU3F3, POU4F1, PPAN, PPAN-P2RY11, PPCDC, PPIP5K1, PPM1M, PPP1R12C, PPP1R15A, PPP1R16B, PPP1R37, PPP1R9A, PPP2R1B, PPP2R5C, PPP4C, PRAME, PRAMEF11, PRDX1, PREX1, PREX2, PRIM1, PRKCD, PRKCE, PRKCQ, PRKD3, PRKG1, PRKRIP1, PROZ, PRR20B, PRR27, PRR29, PRRX1, PRRX2, PRSS37, PRSS8, PRTN3, PSD2, PSEN2, PSG8, PSKH1, PSMB2, PSORS1C2, PTCH2, PTCHD1, PTGER2, PTGES, PTGIR, PTGS1, PTPN18, PTPN22, PTPRC, PTPRE, PUDP, PUM3, PVR, PVRIG, PXDN, QDPR, QPCT, R3HCC1L, RAB17, RAB27A, RAB38, RAB3IL1, RABAC1, RAC2, RAD1, RADIL, RAE1, RAET1L, RAMP3, RANBP1, RAPH1, RARRES1, RASD2, RASGRP1, RASL12, RASSF2, RBL1, RBL2, RBM38, RBM39, RBMX, RBP7, RCAN3, RCVRN, RDH8, REG1A, REG1B, REG3A, REG3G, RELB, REM1, RETN, RFC2, RFPL3, RFPL4B, RFX8, RGL3, RGR, RGS1, RGS16, RGSL1, RHBDD1, RHCG, RHD, RHO, RHOD, RHOH, RIBC1, RICTOR, RILP, RIMKLA, RIMS1, RIN3, RIPK3, RIPOR2, RIPPLY1, RLBP1, RNASE1, RNASE3, RNASE6, RNASE8, RNF113B, RNF126, RNF166, RNF187, RNF223, ROBO4, RPA2, RPEL1, RPL26, RPL3, RPL36A-HNRNPH2, RPL37A, RPS26, RPS6KA1, RPS9, RPTN, RRAD, RSAD2, RSPH9, RSRP1, RTL3, RTL8C, RTP5, RUBCNL, RUMY4, RUNDC1, RUNX3, S100A1, S100A3, S100B, S1PR1, S1PR4, SACK1G, SAG, SALL1, SALL2, SAMD11, SAMD3, SAMD9L, SAMHD1, SAMSN1, SASH3, SAT1, SATB2, SAV1, SBF1, SCARA5, SCG2, SCG3, SCIMP, SCN1B, SCN2B, SCN7A, SCT, SDC1, SDC3, SDCBP2, SDHAF1, SDS, SDSL, SEBOX, SELENOS, SELL, SELP, SEMA3A, SEMA3C, SEMA4D, SEMA6B, SEPTIN4, SERPINA1, SERPINA2, SERPINB1, SERPINB10, SERPINB5, SERPINB9, SERPINE1, SERPINE2, SERPINE3, SESN2, SETD2, SETX, SF3A1, SFMBT2, SFRP2, SFRP4, SFSWAP, SFT2D3, SFTPB, SGSM3, SH2B3, SH2D1A, SH2D7, SH3BGRL3, SH3RF3, SHC4, SHCBP1L, SHE, SHLD1, SHROOM4, SIGLEC1, SIGLEC10, SIGLEC5, SIGLEC6, SIGLEC7, SIGLEC8, SIGLEC9, SIRPB1, SIRPG, SIX2, SIX3, SIX4, SKIC8, SLAMF1, SLAMF6, SLAMF7, SLC10A6, SLC12A3, SLC15A3, SLC16A4, SLC16A8, SLC18A3, SLC1A2, SLC1A7, SLC23A1, SLC23A2, SLC24A5, SLC25A43, SLC25A52, SLC2A10, SLC2A5, SLC2A7, SLC30A2, SLC35B2, SLC35D2, SLC35E1, SLC35F1, SLC35G2, SLC35G3, SLC3A1, SLC43A3, SLC5A2, SLC5A4, SLC5A5, SLC6A15, SLC6A17, SLC7A4, SLC9A6, SLC9A8, SLCO1B1, SLCO1C1, SLFN11, SLFN12L, SLFN5, SLITRK1, SLITRK2, SLITRK4, SLITRK5, SMAP2, SMARCB1, SMCHD1, SMIM8, SNAPC4, SNCA, SNORC, SNRK, SNRPA1, SNX20, SNX21, SNX25, SOAT1, SOCS3, SOCS6, SOD3, SOWAHA, SOX1, SOX10, SOX11, SOX17, SOX21, SOX5, SP140, SP140L, SPACA4, SPANXB1, SPANXC, SPANXN1, SPANXN2, SPANXN3, SPATA2, SPATA22, SPATA31A3, SPATA31D4, SPATA31F3, SPECC1L, SPEF2, SPHKAP, SPI1, SPINK8, SPNS1, SPNS2, SPO11, SPP1, SPTSSB, SRGN, SRL, SRMS, SRPX2, SRRM1, SSH3, SSU72, ST3GAL4, ST3GAL6, ST6GAL2, ST8SIA4, STARD3, STAT4, STAT5B, STBD1, STK10, STK17B, STK26, STK32A, STK32B, STK4, STRA8, STRADB, STS, STX12, STX17, STX1A, STX7, STXBP5, SUMO2, SUN5, SUPT4H1, SUSD3, SVEP1, SYCE3, SYNGR2, SYS1, TAC4, TACO1, TAF12, TAGAP, TAL1, TAMALIN, TANGO2, TAPBPL, TARP, TAS2R46, TASL, TBC1D16, TBC1D20, TBC1D7, TBC1D7-LOC100130357, TBX15, TBX2, TBX21, TCAP, TCF15, TCF25, TCIM, TCIRG1, TCN2, TDO2, TECTB, TEKTIP1, TENT5B, TESPA1, TEX13C, TEX19, TEX2, TGFBI, TGIF2, TGIF2LX, TGM2, TGM5, THADA, THBS2, THEMIS, THEMIS2, THOC3, THPO, TICAM1, TICRR, TIGIT, TIMD4, TIMP2, TINAGL1, TIPE1, TIPE2, TKFC, TKTL1, TLNRD1, TLR4, TLR6, TM4SF5, TM6SF1, TMEFF2, TMEM100, TMEM115, TMEM119, TMEM169, TMEM176B, TMEM179, TMEM182, TMEM184A, TMEM200B, TMEM204, TMEM215, TMEM221, TMEM230, TMEM239, TMEM247, TMEM250, TMEM255A, TMEM26, TMEM272, TMEM35B, TMEM54, TMEM71, TMIGD2, TMPRSS12, TMPRSS5, TMPRSS7, TMSB4X, TMT1B, TNF, TNFAIP6, TNFRSF10A, TNFRSF10B, TNFRSF13B, TNFRSF14, TNFRSF1B, TNFRSF25, TNFRSF8, TNFRSF9, TNFSF14, TNIP1, TNK1, TP53RK, TPCN2, TPGS1, TPM4, TPTE, TPTE2, TRAF1, TRAF3IP3, TRAK2, TRAPPC2B, TREM1, TREX1, TRIM16, TRIM25, TRIM28, TRIM47, TRIM51, TRIM63, TRIP12, TRMT2A, TRPC5, TRPC5OS, TRPC7, TRPM1, TRPM8, TSHZ2, TSPAN1, TSPAN15, TSPAN19, TSPO2, TSPOAP1, TSSK3, TSTD1, TTC23, TTC24, TTC3, TTLL4, TTR, TTYH1, TTYH2, TUBB2B, TUBB3, TUBB4A, TVP23C-CDRT4, TWIST1, TWIST2, TXNDC8, TYR, TYROBP, TYRP1, UBASH3A, UBD, UBE2E3, UBE2J1, UBL4B, UBR7, UBXN11, UCP3, UGGT2, UGT2B11, UGT2B7, ULBP2, UNC13D, UNC5C, UNC80, UPB1, UPK1A, USP13, USP20, USP30, USP48, USP50, VAMP3, VASH1, VAV1, VEGFC, VGLL3, VIM, VIP, VN1R2, VSTM1, VTI1B, WARS1, WASF3, WDFY1, WDR38, WDR49, WDR64, WFDC5, WFIKKN1, WIPF1, WNT4, WNT5A, XAF1, XCL2, XG, XIRP2, XPNPEP2, YIPF3, YTHDF2, ZBED4, ZBP1, ZC3HAV1, ZCCHC12, ZDHHC8, ZEB2, ZGLP1, ZIC1, ZMYM1, ZNF132, ZNF24, ZNF276, ZNF296, ZNF366, ZNF382, ZNF431, ZNF521, ZNF525, ZNF555, ZNF593, ZNF679, ZNF683, ZNF69, ZNF732, ZNF80, ZNF804A, ZNF804B, ZNF98, ZSCAN10, ZSCAN9, ZSWIM2, ZUP1

Column: 41467_2022_35020_MOESM7_ESM.xlsx-Sheet1-Cluster
Caption: the ArchR algorithm to define cluster relationships (Fig. 2d, Supplementary Fig. 3a–d, Supplementary Data **5**)  Supplementary Data 5
Genes (7): C12orf57, C2, C3, C4A, C6, C7, C9

Column: 41467_2022_35020_MOESM10_ESM.xlsx-Sheet1-name
Caption: the ArchR algorithm to define cluster relationships (Fig. 2d, Supplementary Fig. 3a–d, Supplementary Data 5)1**8**  Supplementary Data 8
Genes (141): AACS, ACTR3C, ADAM12, ADAMTS14, AHNAK, AMPD2, ANKRD26, APOBEC3A_B, ARHGAP27, ARHGAP28, ATG5, BAIAP2, BCAR1, C18orf63, C5AR1, C6orf163, C8orf82, CARS1, CBX8, CCDC57, CCL3L3, CD86, CDH1, CEP83, CIDEA, COMTD1, CPN2, CSTB, DDIT4, DNAJB12, EED, ELAPOR1, ENTPD1, EPPK1, ERLN, ESCO1, EVL, FBXO3, FLI1, FST, FZD1, GDPD1, GJC1, HOPX, HOXA7, HOXB2, IFT88, IGFL4, IGSF6, IL1B, IL1R1, IL1RN, IPPK, ITPKC, ITPRIP, JAG1, JAG2, JMJD7, KIF13B, KLK11, KRABD2, KRT17, KRT6A, KRT75, KRT78, KRT85, KRTAP9-1, KRTDAP, LAD1, LDLRAD1, LTC4S, LY6D, LYPD3, METTL27, MIF, MRPL21, MS4A6A, MTSS1, MUC21, MUCL3, MYOF, MYOM1, NDUFC2-KCTD14, NIBAN2, NMNAT3, NOTCH1, NR2C2AP, NRP1, NUDT14, OR10P1, PAFAH1B1, PERP, PEX1, PFKP, PHLDA2, PHLDB2, PILRA, PILRB, PLCZ1, PLEKHG6, PLPP4, PPFIBP2, PPID, PRKAR1A, RAB44, RASSF6, RHOD, S100A6, S100A7, SH3PXD2B, SLC18A1, SLC1A2, SLC9A2, SMPD1, SNTB1, SPINK2, STX1A, TBC1D1, TEDC1, THAP6, THUMPD3, TM4SF1, TMEM45A, TMEM59, TMT1B, TNIP1, TNPO2, TRAPPC2B, TRIP13, TTC22, TTLL5, UPF2, VDAC2, WIPI1, ZBTB24, ZNF107, ZNF138, ZNF254, ZNF474, ZNF614, ZNF91
